Source: Rummagene, which extracts columns of genes from supplementary tables. Genes are given as human symbols even where the study used another organism, and not in the table's order.

Genes (12): BIRC3, CCR2, CCR7, CD1E, CD274, CD276, CLEC7A, CPS1, FCRL4, G0S2, HLA-DOB, LILRB1
Column: 10815_2024_3120_MOESM11_ESM.docx-0-Immune_Checkpoint-related_differentially_expressed_genes

Genes (12): ADORA2A, BTLA, BTNL2, CD160, CD200, CD47, CD70, HAVCR2, LILRB2, TNFRSF9, VSIR, VTCN1
Column: 10815_2024_3120_MOESM11_ESM.docx-0-Immune_Checkpoint-related_differentially_expressed_genes_1

Genes (12): CD200R1, CD244, CD27, CD274, CD276, CD28, CD40, CD40LG, CD44, CD48, CD80, CD86
Column: 10815_2024_3120_MOESM11_ESM.docx-0-Immune_Checkpoint-related_differentially_expressed_genes_2

Genes (12): CTLA4, HAVCR2, HHLA2, ICOS, ICOSLG, IDO1, IDO2, KIR3DL1, LAG3, LAIR1, LGALS9, NRP1
Column: 10815_2024_3120_MOESM11_ESM.docx-0-Immune_Checkpoint-related_differentially_expressed_genes_3

Genes (11): PDCD1, TIGIT, TMIGD2, TNFRSF14, TNFRSF18, TNFRSF25, TNFRSF4, TNFRSF8, TNFRSF9, TNFSF14, TNFSF15
Column: 10815_2024_3120_MOESM11_ESM.docx-0-Immune_Checkpoint-related_differentially_expressed_genes_4

Genes (12): CCL13, CCL18, CCL8, CD38, CXCL1, CXCL10, CXCL11, KLRD1, TNFSF18, TNFSF4, TNFSF9, VTCN1
Column: 10815_2024_3120_MOESM11_ESM.docx-0-Immune_Checkpoint-related_differentially_expressed_genes_5

Genes (97): ARNT2, ASXL1, ATF3, BACH1, BCL11B, BHLHE40, BMAL1, BRD4, CBFB, CBX7, CEBPA, CEBPB, CHD2, CHD4, CLOCK, CREB1, CTCF, CTCFL, DLX2, DPPA4, EP300, EPOP, ESR1, ESR2, EZH2, FLI1, FOS, FOXA1, FOXA2, FOXP3, HCFC1, HDAC1, HDAC2, HDAC3, HNF4A, IKZF1, IRF3, IRF4, IRF5, IRF8, JARID2, JUN, JUNB, JUND, KMT2A, KMT2D, LHX2, MAFK, MED1, MEN1, MTF2, MYCN, MYOD1, MYOG, NANOG, NCOR2, NKX2-1, NKX2-2, OLIG2, OTX2, PAX5, PCGF1, PCGF2, PCGF6, PHF8, POLR2A, POU5F1, PPARA, PPARG, PROX1, RAD21, RBBP4, RELA, RNF2, RUNX1, RUNX2, RYBP, SATB1, SIN3A, SMARCA4, SMC1A, SP1, SPI1, SRF, STAG2, STAT1, STAT5A, STAT6, SUZ12, TBP, TCF12, TCF4, TET2, USF1, USF2, ZIC3, ZNF384
Column: 10815_2024_3120_MOESM13_ESM.xlsx-Sheet1-node2

Paper: PMC11224201
